Source: Rummagene, which extracts columns of genes from supplementary tables. Genes are given as human symbols even where the study used another organism, and not in the table's order.

Genes (10): EGFR ADRB2 CYP2D6 CHRM1 KCNH2 ADRA1B SLCO1B1 CYP2C9 PIK3R1 CYP3A4
Column: ECAM2021-5535480.nxml--Gene_symbol
Caption: targets were related to VA directly, whereas 5 targets were related to VA indirectly (**Table 2**)  The connection information of shared genesSCN5AKCNH2TNNT2CALM1SCN4ASCN10 AADRB1ADRB2CYP2C9PDGFRBCHRM2MAPK1EGFRADRA1DADRB3SCN9ACYP3A4CYP2D6PON1PIK3R1CYP1A1CHRM1CYP1A2ADRA1AADRA1BCHRM3SLCO1B1SLC47A1

Genes (27): MAPK1 CHRM3 ADRA1A EGFR CALM1 CYP2C9 TNNT2 CYP1A2 ADRA1D PON1 SLCO1B1 ADRB2 SLC47A1 ADRA1B CHRM2 CYP1A1 KCNH2 CHRM1 PDGFRB SCN4A ADRB1 SCN5A CYP2D6 ADRB3 SCN9A CYP3A4 PIK3R1
Column: ECAM2021-5535480.nxml--Genes

Paper: PMC8128550
